Paper: PMC9404375 (part 3 of 3)
Gene lists read by software from the paper's tables and supplementary files (Rummagene). Names were converted to human gene symbols, whatever the organism studied; row order is not kept.

Column: Table_3.XLS-Table_S2-Unnamed_166
Caption: modules were identified (Figures 2E,F). The eigengenes contained in each module was provided in **Supplementary Table 3**  Click here for additional data file
Genes (14): ACOX2, BCL2L13, CALCRL, CALR, CD69, CHML, ESR1, HSPBAP1, LZTFL1, NDST3, PDE1A, PIP4K2B, RETREG1, RIOK1

Column: Table_3.XLS-Table_S2-Unnamed_167
Caption: modules were identified (Figures 2E,F). The eigengenes contained in each module was provided in **Supplementary Table 3**  Click here for additional data file
Genes (14): KL, MED21, NPM1, PSMD9, RAB3D, RBM15B, SREK1, SULT1A1, TECPR2, TIGAR, TMEM242, TUBA1A, TUBE1, WNT11

Column: Table_3.XLS-Table_S2-Unnamed_168
Caption: modules were identified (Figures 2E,F). The eigengenes contained in each module was provided in **Supplementary Table 3**  Click here for additional data file
Genes (14): CPSF6, CYTH2, DOCK8, FBXO10, GPR84, MSX1, NUDT16L1, PHTF2, PLA2G6, POGLUT3, RNPEPL1, SHBG, SMC3, TMEM42

Column: Table_3.XLS-Table_S2-Unnamed_169
Caption: modules were identified (Figures 2E,F). The eigengenes contained in each module was provided in **Supplementary Table 3**  Click here for additional data file
Genes (13): BTC, COQ5, CRTC3, CSGALNACT2, DRC3, ENDOU, GPR18, NEIL1, NOP14, PHC3, PRKACA, TMEM94, TSR3

Column: Table_3.XLS-Table_S2-Unnamed_170
Caption: modules were identified (Figures 2E,F). The eigengenes contained in each module was provided in **Supplementary Table 3**  Click here for additional data file
Genes (13): AHCTF1, ANGPT2, CCDC85A, CDK17, DYRK2, KLHL26, LAMA4, MAN2C1, PRMT1, SASS6, STING1, TACC1, TSC1

Column: Table_3.XLS-Table_S2-Unnamed_171
Caption: modules were identified (Figures 2E,F). The eigengenes contained in each module was provided in **Supplementary Table 3**  Click here for additional data file
Genes (13): ASB11, CDK19, CKAP2L, DKK1, ENOX1, FRMD3, H6PD, INSL6, PAPOLG, RIPOR1, TMEM147, UACA, ZFYVE1

Column: Table_3.XLS-Table_S2-Unnamed_172
Caption: modules were identified (Figures 2E,F). The eigengenes contained in each module was provided in **Supplementary Table 3**  Click here for additional data file
Genes (13): AKAP9, ARHGEF17, BCKDHA, CEP95, DLGAP5, ENG, ERP29, METTL25B, MLYCD, PAQR9, RNF14, SLC2A5, UBL4A

Column: Table_3.XLS-Table_S2-Unnamed_173
Caption: modules were identified (Figures 2E,F). The eigengenes contained in each module was provided in **Supplementary Table 3**  Click here for additional data file
Genes (13): BCHE, CCDC90B, HSPD1, KANK4, KLHL2, LARS2, NAA25, RCOR1, SAV1, SIRT1, SLC27A2, UGCG, UPK1B

Column: Table_3.XLS-Table_S2-Unnamed_174
Caption: modules were identified (Figures 2E,F). The eigengenes contained in each module was provided in **Supplementary Table 3**  Click here for additional data file
Genes (12): CNKSR3, CRIM1, ERGIC3, ETS1, HNRNPH2, MFN2, MGAT1, NUCLEOLIN, PIEZO2, RGS16, STXBP3, ZNF507

Column: Table_3.XLS-Table_S2-Unnamed_175
Caption: modules were identified (Figures 2E,F). The eigengenes contained in each module was provided in **Supplementary Table 3**  Click here for additional data file
Genes (13): BBLN, CHSY3, EIF2AK1, FAM13A, KLF9, LOXL1, MB, ORAI3, PIGB, PPP1R2, RELL1, TAF1B, UBQLN4

Column: Table_3.XLS-Table_S2-Unnamed_176
Caption: modules were identified (Figures 2E,F). The eigengenes contained in each module was provided in **Supplementary Table 3**  Click here for additional data file
Genes (13): CEP170, DES, ENO4, LRRK2, NAA38, NSUN7, PIK3R2, PKNOX1, PRKD1, SUCLA2, THAP3, TMEM100, ZFAND2A

Column: Table_3.XLS-Table_S2-Unnamed_177
Caption: modules were identified (Figures 2E,F). The eigengenes contained in each module was provided in **Supplementary Table 3**  Click here for additional data file
Genes (13): ACSL1, ACYP2, BAG2, CITED2, CLPP, GGA2, GPD1, ITGA7, JMJD1C, MYBBP1A, PLXDC2, S100A16, UBXN7

Column: Table_3.XLS-Table_S2-Unnamed_178
Caption: modules were identified (Figures 2E,F). The eigengenes contained in each module was provided in **Supplementary Table 3**  Click here for additional data file
Genes (13): ASRGL1, BCAM, BROX, CALM2, CPLANE2, DARS2, ERAS, NUDT4, RAD50, RBM47, STX10, TPM1, YJEFN3

Column: Table_3.XLS-Table_S2-Unnamed_179
Caption: modules were identified (Figures 2E,F). The eigengenes contained in each module was provided in **Supplementary Table 3**  Click here for additional data file
Genes (12): COPS4, GOLGA2, HNRNPU, HPS3, LTA4H, MIER3, NDUFA2, NRDE2, PHETA2, PRUNE2, SERPINC1, TMEM140

Column: Table_3.XLS-Table_S2-Unnamed_180
Caption: modules were identified (Figures 2E,F). The eigengenes contained in each module was provided in **Supplementary Table 3**  Click here for additional data file
Genes (12): CLGN, DOCK6, DOP1B, EIF3B, GADD45GIP1, LMCD1, MAP4K4, MKI67, OLA1, SAMTOR, STIMATE, THNSL2

Column: Table_3.XLS-Table_S2-Unnamed_181
Caption: modules were identified (Figures 2E,F). The eigengenes contained in each module was provided in **Supplementary Table 3**  Click here for additional data file
Genes (13): ARFRP1, ARIH2, CETN3, FKBP10, IL23A, INTS11, LRRC8A, MRPL28, RCOR3, RSRP1, SV2A, TTC39A, UBXN11

Column: Table_3.XLS-Table_S2-Unnamed_182
Caption: modules were identified (Figures 2E,F). The eigengenes contained in each module was provided in **Supplementary Table 3**  Click here for additional data file
Genes (13): ANXA2, CCND2, CORO2A, CPXM1, DCUN1D4, ETHE1, GADL1, GPR153, KLHL8, PGAM5, QSER1, TBC1D14, TMEM170A

Column: Table_3.XLS-Table_S2-Unnamed_183
Caption: modules were identified (Figures 2E,F). The eigengenes contained in each module was provided in **Supplementary Table 3**  Click here for additional data file
Genes (13): CUL2, ELP6, ENO3, FBXL15, IL4R, IMMP2L, INO80D, NTMT1, PIGS, SHOC2, STX4, TOX2, UTRN

Column: Table_3.XLS-Table_S2-Unnamed_184
Caption: modules were identified (Figures 2E,F). The eigengenes contained in each module was provided in **Supplementary Table 3**  Click here for additional data file
Genes (13): ACAP2, CLDN1, DIO2, KRCC1, OS9, PEX19, PRRC2B, PUS7, RPL22, SERPINF1, SOS2, VPS51, ZDHHC3

Column: Table_3.XLS-Table_S2-Unnamed_185
Caption: modules were identified (Figures 2E,F). The eigengenes contained in each module was provided in **Supplementary Table 3**  Click here for additional data file
Genes (12): AFG1L, CD320, CDC42BPG, DIP2A, GOT2, GTF3C3, NOVA2, SHTN1, SSU72, TMEM160, TMEM41B, VARS1

Column: Table_3.XLS-Table_S2-Unnamed_186
Caption: modules were identified (Figures 2E,F). The eigengenes contained in each module was provided in **Supplementary Table 3**  Click here for additional data file
Genes (12): ADAMTS4, BCLAF1, CRK, ERMP1, FBL, IVD, MPHOSPH6, PCGF2, RARS1, RCHY1, RPP38, RUNDC3A

Column: Table_3.XLS-Table_S2-Unnamed_187
Caption: modules were identified (Figures 2E,F). The eigengenes contained in each module was provided in **Supplementary Table 3**  Click here for additional data file
Genes (12): CCN1, CFAP54, FUNDC1, LGR4, LRRC20, NBN, PMS2, POFUT2, PPA1, RFC4, RFNG, SLC30A10

Column: Table_3.XLS-Table_S2-Unnamed_188
Caption: modules were identified (Figures 2E,F). The eigengenes contained in each module was provided in **Supplementary Table 3**  Click here for additional data file
Genes (12): ADHFE1, CDK12, CLIP4, EPB41L1, GLS, GUK1, HMGCR, KDELR3, LONRF3, PDE8A, PIGU, UBAC2

Column: Table_3.XLS-Table_S2-Unnamed_189
Caption: modules were identified (Figures 2E,F). The eigengenes contained in each module was provided in **Supplementary Table 3**  Click here for additional data file
Genes (12): ALK, FGF2, FTL, GPC1, PBRM1, PLCL2, SAMSN1, SARDH, SNX12, SREBF1, THRSP, ZFPM2

Column: Table_3.XLS-Table_S2-Unnamed_190
Caption: modules were identified (Figures 2E,F). The eigengenes contained in each module was provided in **Supplementary Table 3**  Click here for additional data file
Genes (11): CAPZB, CCDC43, GLI2, IRAK1, PSIP1, SCAPER, SLC44A2, SYF2, TSHZ2, ZBTB2, ZNF532

Column: Table_3.XLS-Table_S2-Unnamed_191
Caption: modules were identified (Figures 2E,F). The eigengenes contained in each module was provided in **Supplementary Table 3**  Click here for additional data file
Genes (12): AZIN1, CDC37, EGR1, FBXL4, KCNA5, PTGES2, RHBDL2, SEPTIN9, SLC25A29, SLC2A3, SNTB2, VPS26B

Column: Table_3.XLS-Table_S2-Unnamed_192
Caption: modules were identified (Figures 2E,F). The eigengenes contained in each module was provided in **Supplementary Table 3**  Click here for additional data file
Genes (12): ALDH1A2, CCM2, GXYLT1, ISCU, NDUFAF6, NUCKS1, ODAD4, OTUD5, RPS18, SPTY2D1, TBC1D4, WIPF3

Column: Table_3.XLS-Table_S2-Unnamed_193
Caption: modules were identified (Figures 2E,F). The eigengenes contained in each module was provided in **Supplementary Table 3**  Click here for additional data file
Genes (12): CDPF1, CSGALNACT1, DHX32, GPAM, INPP1, MBTPS2, PBX1, SEMA3B, SGTA, TMEM101, TYRO3, ZWINT

Column: Table_3.XLS-Table_S2-Unnamed_194
Caption: modules were identified (Figures 2E,F). The eigengenes contained in each module was provided in **Supplementary Table 3**  Click here for additional data file
Genes (12): AIDA, EMC1, FOXN2, HDAC5, LLGL1, MID1, MRPL54, SLC35B2, SSBP2, SYT13, TMEM68, TSPAN32

Column: Table_3.XLS-Table_S2-Unnamed_195
Caption: modules were identified (Figures 2E,F). The eigengenes contained in each module was provided in **Supplementary Table 3**  Click here for additional data file
Genes (12): BORCS6, CEP350, DELE1, EMILIN3, FAM184B, GABPB2, KCNQ5, LAMC1, MBTPS1, ORC1, QPCT, SLC16A12

Column: Table_3.XLS-Table_S2-Unnamed_196
Caption: modules were identified (Figures 2E,F). The eigengenes contained in each module was provided in **Supplementary Table 3**  Click here for additional data file
Genes (12): ARHGAP22, COQ4, CTDSPL2, ELP3, GSTCD, MMRN1, PCDH12, SLC67A2, SPSB3, TGFB3, TNFAIP1, TTYH3

Column: Table_3.XLS-Table_S2-Unnamed_197
Caption: modules were identified (Figures 2E,F). The eigengenes contained in each module was provided in **Supplementary Table 3**  Click here for additional data file
Genes (12): C1QTNF7, CWC15, DAGLA, HAAO, MYO1D, NUDT22, PTGR3, RSPO3, S1PR2, SLU7, TTC28, USP13

Column: Table_3.XLS-Table_S2-Unnamed_198
Caption: modules were identified (Figures 2E,F). The eigengenes contained in each module was provided in **Supplementary Table 3**  Click here for additional data file
Genes (12): CBX3, DENND2C, GLYR1, GTF2H5, MED10, PDE1C, PPP5C, PRSS38, SLC13A5, TMF1, UBR2, USP53

Column: Table_3.XLS-Table_S2-Unnamed_199
Caption: modules were identified (Figures 2E,F). The eigengenes contained in each module was provided in **Supplementary Table 3**  Click here for additional data file
Genes (10): ADAM11, APOBEC2, DLL4, ERI3, ESRRA, OSTF1, PPIP5K1, SNX33, UCHL3, YIF1A

Column: Table_3.XLS-Table_S2-Unnamed_200
Caption: modules were identified (Figures 2E,F). The eigengenes contained in each module was provided in **Supplementary Table 3**  Click here for additional data file
Genes (11): CDH20, CYP26B1, ELMOD2, IMPG2, KRIT1, NIT2, NOSTRIN, SPESP1, TRMT112, UBE3C, ZNF713

Column: Table_3.XLS-Table_S2-Unnamed_201
Caption: modules were identified (Figures 2E,F). The eigengenes contained in each module was provided in **Supplementary Table 3**  Click here for additional data file
Genes (11): AHCYL2, ATP2B4, CSPG4, EEF2KMT, KLHL5, NCKAP5L, PSMA3, RILPL1, RSBN1L, TIMCC, TPST2

Column: Table_3.XLS-Table_S2-Unnamed_202
Caption: modules were identified (Figures 2E,F). The eigengenes contained in each module was provided in **Supplementary Table 3**  Click here for additional data file
Genes (11): CAPN10, CXADR, HEYL, LCN2, LIFR, MXRA8, NR2C2AP, PAIP2, PKIA, PPM1J, STOML1

Column: Table_3.XLS-Table_S2-Unnamed_203
Caption: modules were identified (Figures 2E,F). The eigengenes contained in each module was provided in **Supplementary Table 3**  Click here for additional data file
Genes (11): ABLIM3, CLXN, DRAP1, MBOAT7, MPZL1, RGS6, RTN2, ST8SIA5, TIPE3, VWF, YLPM1

Column: Table_3.XLS-Table_S2-Unnamed_204
Caption: modules were identified (Figures 2E,F). The eigengenes contained in each module was provided in **Supplementary Table 3**  Click here for additional data file
Genes (11): DPEP3, FBXL20, GPLD1, INKA1, NFKBIB, PLPP1, PUS3, SFXN4, SIKE1, SLC39A7, TFDP2

Column: Table_3.XLS-Table_S2-Unnamed_205
Caption: modules were identified (Figures 2E,F). The eigengenes contained in each module was provided in **Supplementary Table 3**  Click here for additional data file
Genes (11): AFAP1, CLSPN, FLNC, FZD6, GALE, NUP42, PDE2A, PRDX3, PRKCSH, SARS2, SMARCD3

Column: Table_3.XLS-Table_S2-Unnamed_206
Caption: modules were identified (Figures 2E,F). The eigengenes contained in each module was provided in **Supplementary Table 3**  Click here for additional data file
Genes (11): ALDH1L2, ATPAF2, BTBD2, HSD11B1L, MTMR11, NBEAL1, NDNF, TM7SF2, TYW1, U2AF2, WNK2

Column: Table_3.XLS-Table_S2-Unnamed_207
Caption: modules were identified (Figures 2E,F). The eigengenes contained in each module was provided in **Supplementary Table 3**  Click here for additional data file
Genes (11): BAD, CCL1, CES2, GLI3, LCMT2, MRPS35, RNASEH1, SYT4, TMEM161B, TMEM9B, TOR1B

Column: Table_3.XLS-Table_S2-Unnamed_208
Caption: modules were identified (Figures 2E,F). The eigengenes contained in each module was provided in **Supplementary Table 3**  Click here for additional data file
Genes (11): DRC10, FKBP8, GLCCI1, LMO7, LRP2BP, MAPDA, MRPL48, P2RX7, PODN, THAP11, TRAF3IP3

Column: Table_3.XLS-Table_S2-Unnamed_209
Caption: modules were identified (Figures 2E,F). The eigengenes contained in each module was provided in **Supplementary Table 3**  Click here for additional data file
Genes (11): ADAMTS12, AKAP8, CSTF3, IQCE, LMNB1, PAFAH2, PCBP1, PRMT5, SNRPF, TIMM22, TNNT1

Column: Table_3.XLS-Table_S2-Unnamed_210
Caption: modules were identified (Figures 2E,F). The eigengenes contained in each module was provided in **Supplementary Table 3**  Click here for additional data file
Genes (11): ABI1, HINT1, MAP4K3, MSR1, ORMDL1, PDGFA, SLC2A6, SLC35A5, SSB, SYNPO2, TFE3

Column: Table_3.XLS-Table_S2-Unnamed_211
Caption: modules were identified (Figures 2E,F). The eigengenes contained in each module was provided in **Supplementary Table 3**  Click here for additional data file
Genes (11): EFHD1, ERG, GGA1, GID8, HSPA14, MMAB, PRKAG2, PURA, SPON1, TSLIG3A, UHMK1

Column: Table_3.XLS-Table_S2-Unnamed_212
Caption: modules were identified (Figures 2E,F). The eigengenes contained in each module was provided in **Supplementary Table 3**  Click here for additional data file
Genes (11): CDC42BPB, CHST3, FCGR1A, FUBP1, GJA1, LPL, MVK, PTCD3, RAD51, SGCB, SLC15A4

Column: Table_3.XLS-Table_S2-Unnamed_213
Caption: modules were identified (Figures 2E,F). The eigengenes contained in each module was provided in **Supplementary Table 3**  Click here for additional data file
Genes (11): AP3D1, BMP5, IRF4, JPH1, MCM8, MOGS, MTF1, RBPMS2, TCTN1, TP53TG5, USP37

Column: Table_3.XLS-Table_S2-Unnamed_214
Caption: modules were identified (Figures 2E,F). The eigengenes contained in each module was provided in **Supplementary Table 3**  Click here for additional data file
Genes (11): ADIPOR2, ATP8A1, BPGM, ETS2, FES, HEATR3, ITIH5, KATNB1, SOD2, TUBGCP5, TYW3

Column: Table_3.XLS-Table_S2-Unnamed_215
Caption: modules were identified (Figures 2E,F). The eigengenes contained in each module was provided in **Supplementary Table 3**  Click here for additional data file
Genes (11): CD9, CIAPIN1, CREG1, EVI2A, IL17RB, LY9, PDSS1, PIGN, TMEM62, U2SURP, WNK1

Column: Table_3.XLS-Table_S2-Unnamed_216
Caption: modules were identified (Figures 2E,F). The eigengenes contained in each module was provided in **Supplementary Table 3**  Click here for additional data file
Genes (10): ACTN4, CD244, DPH1, FBXO6, MPP1, PEX13, POLI, SACS, XPR1, ZMYM1

Column: Table_3.XLS-Table_S2-Unnamed_217
Caption: modules were identified (Figures 2E,F). The eigengenes contained in each module was provided in **Supplementary Table 3**  Click here for additional data file
Genes (10): AKAP12, COL1A1, DOCK3, KDELR2, LRRC23, NUFIP1, OSBPL10, PPM1M, RASGEF1B, TMEM51

Column: Table_3.XLS-Table_S2-Unnamed_218
Caption: modules were identified (Figures 2E,F). The eigengenes contained in each module was provided in **Supplementary Table 3**  Click here for additional data file
Genes (9): ARSL, DNAJC13, FAM110D, KSR1, LAMB1, PDCD5, PIK3CA, STYXL1, TGFB2

Column: Table_3.XLS-Table_S2-Unnamed_219
Caption: modules were identified (Figures 2E,F). The eigengenes contained in each module was provided in **Supplementary Table 3**  Click here for additional data file
Genes (10): ADAM33, CCNG1, GPT2, MYL9, NDUFA5, NEDD1, PIR, SLC41A1, TBCB, ZNF638

Column: Table_3.XLS-Table_S2-Unnamed_220
Caption: modules were identified (Figures 2E,F). The eigengenes contained in each module was provided in **Supplementary Table 3**  Click here for additional data file
Genes (10): CCDC112, DLG5, ECPAS, GAL3ST4, INPP5K, MAPKAPK5, MOCS2, PIMREG, SLC60A2, UQCRQ

Column: Table_3.XLS-Table_S2-Unnamed_221
Caption: modules were identified (Figures 2E,F). The eigengenes contained in each module was provided in **Supplementary Table 3**  Click here for additional data file
Genes (10): ADI1, CD109, CDH4, CDON, MACO1, PLS3, POLR1F, STXBP5L, TMEM223, ZFAND5

Column: Table_3.XLS-Table_S2-Unnamed_222
Caption: modules were identified (Figures 2E,F). The eigengenes contained in each module was provided in **Supplementary Table 3**  Click here for additional data file
Genes (10): AOC1, GAN, RASIP1, SFT2D1, SMG5, TIGD2, TINAGL1, TMEM131, TRABD, WDR74

Column: Table_3.XLS-Table_S2-Unnamed_223
Caption: modules were identified (Figures 2E,F). The eigengenes contained in each module was provided in **Supplementary Table 3**  Click here for additional data file
Genes (10): AFF4, ARG2, BNIPL, EEIG2, GIPC2, HDGFL2, PFKFB4, RNF20, TMEM79, WDR75

Column: Table_3.XLS-Table_S2-Unnamed_224
Caption: modules were identified (Figures 2E,F). The eigengenes contained in each module was provided in **Supplementary Table 3**  Click here for additional data file
Genes (9): BMP7, COL13A1, DMAC2, NAGA, SLC35D1, SMO, TRPV2, VTI1B, ZDHHC4

Column: Table_3.XLS-Table_S2-Unnamed_225
Caption: modules were identified (Figures 2E,F). The eigengenes contained in each module was provided in **Supplementary Table 3**  Click here for additional data file
Genes (10): ACSS2, MAD2L1BP, MAP1B, MED14, NUBP1, PDLIM4, PTPN7, TMEM135, TRIM23, UTP15

Column: Table_3.XLS-Table_S2-Unnamed_226
Caption: modules were identified (Figures 2E,F). The eigengenes contained in each module was provided in **Supplementary Table 3**  Click here for additional data file
Genes (10): ANGPTL8, COBLL1, DRP2, HEATR6, PPEF1, SAP30, SLC35B1, SP1, STK38L, TBC1D20

Column: Table_3.XLS-Table_S2-Unnamed_227
Caption: modules were identified (Figures 2E,F). The eigengenes contained in each module was provided in **Supplementary Table 3**  Click here for additional data file
Genes (10): COL6A1, PABPN1, PRMT3, RNF38, SWAP70, TAP2, TBC1D32, TMEM120B, TMEM209, YBX3

Column: Table_3.XLS-Table_S2-Unnamed_228
Caption: modules were identified (Figures 2E,F). The eigengenes contained in each module was provided in **Supplementary Table 3**  Click here for additional data file
Genes (10): CECR2, CHM, EPS15, NEB, OGN, PGD, PI4K2A, PSMB8, SF3B5, ZNF385A

Column: Table_3.XLS-Table_S2-Unnamed_229
Caption: modules were identified (Figures 2E,F). The eigengenes contained in each module was provided in **Supplementary Table 3**  Click here for additional data file
Genes (10): ATP5MK, BOP1, DDAH2, DPF2, HYI, MATCAP2, NF1, PPP2R3C, SMAD4, WSCD1

Column: Table_3.XLS-Table_S2-Unnamed_230
Caption: modules were identified (Figures 2E,F). The eigengenes contained in each module was provided in **Supplementary Table 3**  Click here for additional data file
Genes (10): ACVR1, ADAT1, ANXA13, CIAO2A, DDX17, DHX16, LANCL3, PHYKPL, PUS10, USP2

Column: Table_3.XLS-Table_S2-Unnamed_231
Caption: modules were identified (Figures 2E,F). The eigengenes contained in each module was provided in **Supplementary Table 3**  Click here for additional data file
Genes (10): ATXN7L1, CAND1, CNDP2, CYP4B1, GATM, MTDH, NCBP1, PGF, RYR1, TRMT13

Column: Table_3.XLS-Table_S2-Unnamed_232
Caption: modules were identified (Figures 2E,F). The eigengenes contained in each module was provided in **Supplementary Table 3**  Click here for additional data file
Genes (10): FGD1, FRS3, IGFBP2, KRAS, PLSCR4, POLR3D, PRAP1, PTPN11, SH3BGR, SPATA6

Column: Table_3.XLS-Table_S2-Unnamed_233
Caption: modules were identified (Figures 2E,F). The eigengenes contained in each module was provided in **Supplementary Table 3**  Click here for additional data file
Genes (10): ARHGEF28, BHLHE40, CCDC9B, EXOC3L1, FLOT2, JAK1, PGP, PLOD1, PREB, RHNO1

Column: Table_3.XLS-Table_S2-Unnamed_234
Caption: modules were identified (Figures 2E,F). The eigengenes contained in each module was provided in **Supplementary Table 3**  Click here for additional data file
Genes (10): ACTR6, ARMCX5, DGUOK, EML5, MCM3AP, MCM9, MYH2, PDE7B, SLC6A8, TTC39C

Column: Table_3.XLS-Table_S2-Unnamed_235
Caption: modules were identified (Figures 2E,F). The eigengenes contained in each module was provided in **Supplementary Table 3**  Click here for additional data file
Genes (10): ADGRD1, ASB2, BMPR1B, CABYR, DNAJB11, GCC2, JUNB, SGPL1, STAT5B, TCF7L1

Column: Table_3.XLS-Table_S2-Unnamed_236
Caption: modules were identified (Figures 2E,F). The eigengenes contained in each module was provided in **Supplementary Table 3**  Click here for additional data file
Genes (10): ALG3, COX4I1, FAM107B, KIFC3, LRCH4, NUDT21, PCIF1, PECAM1, SH3BP4, UNC5C

Column: Table_3.XLS-Table_S2-Unnamed_237
Caption: modules were identified (Figures 2E,F). The eigengenes contained in each module was provided in **Supplementary Table 3**  Click here for additional data file
Genes (10): AXL, CNOT8, GRPEL1, PPFIBP2, PTDSS1, SIRPA, SLC39A8, SUV39H2, TIAM2, ZNF41

Column: Table_3.XLS-Table_S2-Unnamed_238
Caption: modules were identified (Figures 2E,F). The eigengenes contained in each module was provided in **Supplementary Table 3**  Click here for additional data file
Genes (9): BOC, COQ2, DCLRE1C, FBLN1, GEMIN8, HNRNPUL1, MAPK3, MTERF2, ZCCHC4

Column: Table_3.XLS-Table_S2-Unnamed_239
Caption: modules were identified (Figures 2E,F). The eigengenes contained in each module was provided in **Supplementary Table 3**  Click here for additional data file
Genes (10): CRY1, DDX52, DHRS11, GNAL, MAOA, NPHP3, OTULIN, RANBP6, TCTN2, ZC2HC1C

Column: Table_3.XLS-Table_S2-Unnamed_240
Caption: modules were identified (Figures 2E,F). The eigengenes contained in each module was provided in **Supplementary Table 3**  Click here for additional data file
Genes (10): FSCN1, PCDH17, PDZK1, SEMA6C, SMPD4, SNED1, SYCE2, TMEM170B, TTC13, WWC2

Column: Table_3.XLS-Table_S2-Unnamed_241
Caption: modules were identified (Figures 2E,F). The eigengenes contained in each module was provided in **Supplementary Table 3**  Click here for additional data file
Genes (10): ADAMTS10, EIF2D, FBXL18, FHL3, GRK2, HOXA5, IL7, INSYN2B, MGAT4A, RPL35

Column: Table_3.XLS-Table_S2-Unnamed_242
Caption: modules were identified (Figures 2E,F). The eigengenes contained in each module was provided in **Supplementary Table 3**  Click here for additional data file
Genes (10): ADRB2, AEBP1, AIMP2, BLCAP, INTS5, LRP5, PPAT, ROGDI, SLC33A1, TTC1

Column: Table_3.XLS-Table_S2-Unnamed_243
Caption: modules were identified (Figures 2E,F). The eigengenes contained in each module was provided in **Supplementary Table 3**  Click here for additional data file
Genes (10): APH1B, CACHD1, EVA1B, LEPR, NOVA1, PRR15L, RAB12, RAB28, SEC23IP, UQCC3

Column: Table_3.XLS-Table_S2-Unnamed_244
Caption: modules were identified (Figures 2E,F). The eigengenes contained in each module was provided in **Supplementary Table 3**  Click here for additional data file
Genes (10): ABTB2, ADGRL2, AKAP8L, CBLN3, FAM135A, IMP4, MAP3K7CL, TEX12, UBXN1, ZNF503

Column: Table_3.XLS-Table_S2-Unnamed_245
Caption: modules were identified (Figures 2E,F). The eigengenes contained in each module was provided in **Supplementary Table 3**  Click here for additional data file
Genes (10): CIRBP, DYNC1H1, FASTKD4, GLT8D1, LRP1, LRRC71, MAT1A, RPL3, SRPK2, VPS4B

Column: Table_3.XLS-Table_S2-Unnamed_246
Caption: modules were identified (Figures 2E,F). The eigengenes contained in each module was provided in **Supplementary Table 3**  Click here for additional data file
Genes (9): ADAMTS2, FBXW5, HIGD1B, HYLS1, KHDRBS3, PEAR1, RPL23, STAP2, UNC119B

Column: Table_3.XLS-Table_S2-Unnamed_247
Caption: modules were identified (Figures 2E,F). The eigengenes contained in each module was provided in **Supplementary Table 3**  Click here for additional data file
Genes (10): BMPER, CDK8, DNAAF11, EPB41L4A, MAP2K7, MPND, NDN, POSTN, RAB29, SYNJ2BP

Column: Table_3.XLS-Table_S2-Unnamed_248
Caption: modules were identified (Figures 2E,F). The eigengenes contained in each module was provided in **Supplementary Table 3**  Click here for additional data file
Genes (10): ACLY, BCAR3, DHRS7B, DLAT, GMEB2, JPT2, RNF113A, RPS6KA5, SLC45A3, SMAD7

Column: Table_3.XLS-Table_S2-Unnamed_249
Caption: modules were identified (Figures 2E,F). The eigengenes contained in each module was provided in **Supplementary Table 3**  Click here for additional data file
Genes (9): ACBD4, CPZ, DNAAF10, HEPACAM2, KDSR, MAPK8IP3, PFDN6, PRKCH, TMED1

Column: Table_3.XLS-Table_S2-Unnamed_250
Caption: modules were identified (Figures 2E,F). The eigengenes contained in each module was provided in **Supplementary Table 3**  Click here for additional data file
Genes (9): CINP, GNPAT, MEMO1, MMP11, MRPL43, NLK, POGK, TRPC1, ZMAT3

Column: Table_3.XLS-Table_S2-Unnamed_251
Caption: modules were identified (Figures 2E,F). The eigengenes contained in each module was provided in **Supplementary Table 3**  Click here for additional data file
Genes (9): CAMK1, CDCP1, CHST15, CPNE2, KBTBD8, MAU2, MYL6, SPARC, TACC2

Column: Table_3.XLS-Table_S2-Unnamed_252
Caption: modules were identified (Figures 2E,F). The eigengenes contained in each module was provided in **Supplementary Table 3**  Click here for additional data file
Genes (9): CALCOCO1, KCTD18, KCTD3, MYOT, NOL6, PAGR1, RNF13, SFTPC, USE1

Column: Table_3.XLS-Table_S2-Unnamed_253
Caption: modules were identified (Figures 2E,F). The eigengenes contained in each module was provided in **Supplementary Table 3**  Click here for additional data file
Genes (9): ACTG1, CARD10, FTH1, MRPS6, NAA50, NAIP, PPP1R1A, TTC23, ZNF354C

Column: Table_3.XLS-Table_S2-Unnamed_254
Caption: modules were identified (Figures 2E,F). The eigengenes contained in each module was provided in **Supplementary Table 3**  Click here for additional data file
Genes (9): C1QBP, CBX5, DNAJC18, DOK2, IPMK, LGALS1, MTPN, TMUB1, USP47

Column: Table_3.XLS-Table_S2-Unnamed_255
Caption: modules were identified (Figures 2E,F). The eigengenes contained in each module was provided in **Supplementary Table 3**  Click here for additional data file
Genes (9): APOO, CACNB4, CCDC12, FAM3A, FAM3C, HSD17B11, PPP1CC, SLC16A1, TC2N

Column: fvets-09-925590.nxml--Unnamed_0
Caption: down-regulated DEGs were GAD2, CLVS2, NRXN3, CELF3, ST8SIA3, GRM5, GRIN1, SCRT1, GRIN2A, and MYT1 (**Table 1**)  Top 10 up- and down-regulated expressed genesCKMTNNC1MYOTSLNACTA1MYL1TNNC2MYLPFMYH2MYL2GAD2CLVS2NRXN3CELF3ST8SIA3GRM5GRIN1SCRT1GRIN2AMYT1
Genes (20): ACTA1, CELF3, CKM, CLVS2, GAD2, GRIN1, GRIN2A, GRM5, MYH2, MYL1, MYL11, MYL2, MYOT, MYT1, NRXN3, SCRT1, SLN, ST8SIA3, TNNC1, TNNC2
